Paper: PMC8490614
Gene lists read by software from the paper's tables and supplementary files (Rummagene). Names were converted to human gene symbols, whatever the organism studied; row order is not kept.

Column: fpsyg-12-702284.nxml--Unnamed_0
Caption: seven linear regression equations were constructed, based on the results of calculations presented in **Table 4**  Relationships between the subscales of experiences of destructive relationships at work and of motives for seeking spiritual assistance in religious organizations (N =4 63)IVConstantDRADRCVLPVLOSAKMTCMTR
Genes (5): MTR, PLK4, VHLL, ST6GALNAC4, SLC26A3
